Paper: PMC13623081
Source: Rummagene, which extracts columns of genes from supplementary tables. Genes are given as human symbols even where the study used another organism, and not in the table's order.

Column: v1.xml-Table_2-Gene
Genes (9): ASXL1 DNMT3A JAK2 KIT PPM1D SF3B1 SRSF2 TET2 TP53

Column: v1.xml-Table_3-Symbol
Genes (22): ALDH5A1 ATP1B4 BLMH C1S CCL18 CDH6 CILP CSF3R DEFB135 GFER HERPUD2 IL1B IL4R ITFG1 ITGB2 KCNE3 LYPD3 PDZD7 PPIB RORC SUN3 SYT2
